Paper: PMC7889611 (part 3 of 7)
Source: Rummagene, which extracts columns of genes from supplementary tables. Genes are given as human symbols even where the study used another organism, and not in the table's order.

Column: 41467_2021_21346_MOESM5_ESM.xlsx-RBCs-Unnamed_0
Caption: using magnetic beads or fluorescence-activated cell sorting (FACS)-based purification of CD45 negative cells (Fig. **1**)  Supplementary Data 1
Genes (98): NUSAP1, SLC25A37, PRDX2, MPP1, EPB42, UROS, TFR2, AHSP, DMTN, RGS10, HMBS, MIMS2, PHOSPHO1, TFRC, TRIM10, ERMAP, SNCA, NARF, KLF1, CR1L, GYPB, TRIM58, ANK1, STRADB, MKI67, TSPO2, HBA1, SLC38A5, H1-2, TSPAN32, BNIP3L, BSG, SPTA1, SLC25A39, EPOR, PIM1, FECH, OSBP2, HBB, RBM38, FBXO7, MYL4, NFE2, HAGH, EPB41, ALAS2, BPGM, CENPF, EIF2AK1, HBA2, TOP2A, UCP2, GYPA, TAL1, CAT, HMGB2, GATA1, SELENBP1, CPOX, HBZ, SMOX, SOX6, SMIM5, SLC4A1, HEMGN, MAP2K3, CCNDBP1, TESC, CDKN2D, ANKRD9, TFDP1, TMCC2, IL40, NCOA4, RHAG, HBM, SMIM1, HBG2, ALAD, GMPR, SLC2A1, RFESD, RAD23A, SLC14A1, GLRX5, CISD2, TLCD4, RHCE, GYPC, HBQ1, GYPE, TSPAN5, HBG1, BLVRB, UROD, RHD, DCAF12, PTTG1

Column: 41467_2021_21346_MOESM5_ESM.xlsx-Immune-Unnamed_0
Caption: using magnetic beads or fluorescence-activated cell sorting (FACS)-based purification of CD45 negative cells (Fig. **1**)  Supplementary Data 1
Genes (94): FNBP1, CD48, CD247, GMFG, PTP4A2, NCOR2, TRAT1, LIMD2, LCP2, CD27, WAS, ANKRD44, ALOX5AP, ADA, FMNL1, ARHGDIB, TFDP2, CHI3L2, MZB1, MDM4, ARPP21, CD7, GRAP2, RNASEH2B, ABRACL, LAPTM5, RCSD1, ARHGAP30, CELF2, CD3E, LCK, MSI2, CD3D, CD8A, UCP2, TCF7, PTPRC, LEF1, CD79A, PDE7A, SATB1, HCST, IL7R, DGKA, LAT, RNASET2, ACAP1, LCP1, CD3G, STK4, IL2RG, ICAM3, LTB, CAMK4, CD53, AIF1, CD38, ARMH1, SPN, ITGB2, RAC2, SH2D1A, CD1E, NCKAP1L, RHOH, PLAC8, APBB1IP, LSP1, TRAF3IP3, IKZF1, IGLL1, LST1, EVL, CDK6, DOCK8, CD2, CD52, GPSM3, TBC1D10C, SELL, ITGA4, FYB1, HMGA1, CD37, SASH3, CXCR4, BCL11B, NUCB2, CORO1A, PTPN7, SEPTIN6, SMIM24, PRKCB, RGS10

Column: 41467_2021_21346_MOESM5_ESM.xlsx-Mesothelium-Unnamed_0
Caption: using magnetic beads or fluorescence-activated cell sorting (FACS)-based purification of CD45 negative cells (Fig. **1**)  Supplementary Data 1
Genes (99): CST6, COLEC12, PROCR, ID4, ITLN1, ANXA8, RPL39, TNNT1, EZR, MGP, NSG1, TMEM98, HHIP, SULF1, ECRG4, OGN, CCDC80, TPM1, RPL34, C19orf33, RPL31, RPS17, RPL41, RPL23A, CRIP1, ANXA3, KRT8, COL3A1, GPM6A, CLDN15, MMP23B, TGM1, GJA1, COL1A1, COL6A1, MSLN, SOX6, ADIRF, REC8, PDZK1IP1, BCHE, EPHB6, TM4SF1, SPOCK2, WNT2B, CPB1, ALDH1A2, TMEM176A, TMEM176B, ANXA8L1, CLIC3, INMT, NPY, PRG4, ARL4D, SEMA3B, PTPRF, COX7C, HCFC1R1, PHGDH, RPL13A, RARRES2, CHPF, SPARC, UPK1B, HTRA1, IGFBP5, PLA2G2A, DMKN, RPS12, MEST, S100A10, TSPAN3, UPK3B, KRT19, TIMP1, CFI, RPL7, PRSS23, SELENBP1, SBSPON, RSPO1, GAS1, KRT18, LGALS2, EFEMP1, PLLP, TFPI2, C3, CPA4, C1R, MEDAG, BSG, SEMA3C, SLPI, RPS8, KLK11, FKBP11, RARRES1

Column: 41467_2021_21346_MOESM6_ESM.xlsx-Immature_TEC-Supplementary_Data_2_Marker_genes_for_epithelial_clusters
Caption: further define heterogeneity within the epithelial compartment, the three epithelial superclusters (Fig. 1d, Epithelium-1, -**2**)  Supplementary Data 2
Genes (1821): SAT1, NCKAP5, CERS1, COL8A1, TESMIN, RAB4A, GSAP, EYA4, TNFSF12, LCA5, CORO6, CTDSP2, FAT1, DPY19L2, ARHGAP24, KLF5, CNKSR2, OSBPL6, BRD1, RPL21, SAA1, ZSCAN26, NOL8, MAGI2, SYTL4, ZNF83, CLCN1, NRG2, ARMCX1, CTBS, ACBD4, UTP14A, EIF1, PRKCE, ATF3, RRAGB, ESD, EPC2, ECE1, GRAMD1C, AHI1, MPPED1, UBC, ZC2HC1A, SEPTIN10, ELF2, TOR1AIP1, EGR3, CFD, TPM2, MED30, AAK1, HSPA1A, FCHO2, SORCS2, GIT1, UBR2, SERPINE1, CEBPZ, OTULIN, PGGHG, SCNN1A, GNPTG, H1-10, CTSV, TMEM221, BPI, EIF3F, SLC27A3, CDCA7L, RPL19, UGP2, FN1, DEXI, NDRG1, PTGR1, ORAI3, COQ8A, SH3YL1, FOS, THUMPD2, ZNF787, IRAK4, ZBTB4, ANO6, CCDC59, LRP1, PRPSAP1, WASF2, CREBZF, IQCB1, DDIT3, RPL37, RPL10, C5AR1, SLC25A38, CAMP, PLK2, FLOT1, ENPP3, TP73, MLH3, FAM162A, PJA2, MARVELD1, SCAPER, CHURC1, ARID5B, GSTP1, SP3, MACROD2, KRT5, NT5DC2, NPR3, GALNT3, CYP17A1, CAVIN1, CAT, MYBPC1, PPP1R15A, SARAF, KLF13, PKP2, MAML3, ATRX, EIF2S3, ENOX1, FYB2, ALDH2, PTGES3, C19orf33, SLC6A1, CNTLN, CDYL, HSD3B7, RPS29, SDK1, PDE2A, KHDRBS3, ANXA2, NFKBIA, FAHD2B, TOMM7, MTMR11, NFATC2, FZD4, RPL22, ZNF567, CPE, RRP1, OTUD1, KIZ, P3H2, MPG, PRXL2A, C6orf141, DMKN, MCPH1, FKBP8, MGAT4B, CD79B, NUDT4, EIF3G, CTDSPL, SEPTIN7, SACK1B, TLE5, TMEM238, RPL3, TNFRSF21, LEPROT, GSN, PRKAG2, TCEAL1, ESR1, TMX4, MGST1, PMPCB, EGFR, TCEA3, IFNGR1, ALG13, CAST, EHD2, VEGFB, PDK4, TUT4, C3, TRIM35, SCNN1G, GSTM1, MYL12A, ZFYVE9, CITED2, SMC5, RPS4X, CTSZ, CENPB, CTSF, SLC27A1, CHST9, ANAPC16, TREM2, LDHB, CHMP4C, SMIM7, PPP1R14C, SOCS3, CNTN4, RPS15, XRRA1, C2CD4B, MIGA1, MAP7D3, MTUS1, RPL41, ELMO3, DOCK11, IL11, CRBN, MT-ND4L, UBL3, PCGF1, MED27, ZYX, ACBD6, EIF3E, FAM161A, TRIM23, ROCK2, VPS13C, SOD1, NRTN, SLK, RSL1D1, FANCE, PDXK, HERPUD1, PER1, LTC4S, SOX18, DDIT4, RPS26, FHIT, PPWD1, AKR1C2, PCDHGA5, HTR2A, ARHGAP22, NEDD4, SGF29, GGNBP2, WASL, MYG1, TSPAN2, CD9, EIF2AK4, CCL14, SLC25A12, FHIP2A, YBX3, SNIP1, BEX5, PHLDB2, NRBF2, POLK, SELENOW, MEX3B, NTN4, MRPS18C, IGFBP2, CDKN1C, NOXA1, PLEKHA3, EPAS1, TARS3, DTWD1, EIF2D, NFE2L2, KBTBD3, NFE2L1, NDUFAF6, JUND, RHOU, PIK3R1, PEG10, NIFK, ECI1, ABCA1, EFHC1, CBR1, ZNF331, CHD9, CHADL, ZNF483, CNOT6L, TMEM42, PTGER4, ORMDL1, KANSL1L, TMEM168, SH3BGRL2, HSBP1L1, DUSP23, ZNF521, TMEM38A, RFLNA, CRNKL1, DSG3, POLR1E, PLEC, FCGRT, ARFGAP2, PRSS35, PRSS23, ANKRD36, CSDE1, SRSF7, ADHFE1, ZBED2, TECR, SHANK3, NT5C3B, EEF1G, TAF1D, HIVEP3, ANXA8L1, ANXA3, PPIL4, DIMT1, GAPVD1, XPA, RSL24D1, HEXIM1, PTGS2, LAMA3, OARD1, MYRIP, ITGA2, SLC20A2, CES4A, EMB, RPL15, RPL35A, GPD1L, RPF2, RAPGEF3, SEMA4A, CAMSAP2, SPART, CPNE3, TRIM52, HIF3A, DSTN, CST1, CEP295, ETS2, BRIX1, TP53I13, SNAI2, TSLIG2, TMEM109, SOS2, HIF1A, RPL26, FBLN1, RIOK3, ST13, TSTD1, DUSP2, ISYNA1, PNRC1, ZDHHC17, GIMAP1, AKAP12, MPV17L, MCAM, RILPL2, RPL18, USP54, JUN, KLK11, GSTM2, STXBP6, TMEM237, LTBR, POLR3GL, TSC22D3, ANKRD49, BOD1L1, TMBIM4, MXI1, RETREG1, IQGAP1, GSTM4, CACNB4, CLIC5, GPR87, CDCA7, ACTN1, MARF1, MTARC1, NFKBIZ, TRMT5, S100A10, GMPR2, THAP5, NFIX, MBD2, ESCO1, CYP3A5, RPL23, MLLT1, CENPC, ZNF33B, EDN3, CD81, CIRBP, HSP90AB1, MTNAP1, PALM, H2AC12, ZFP62, FAM227B, UBALD2, ELP2, PLEKHF1, CITED4, C1GALT1, EFEMP2, PGRMC1, INVS, FBXO9, DNAJC19, DYNC2H1, PTPN12, CWF19L2, GLUL, VPS36, SORBS2, TNFRSF10D, RAB12, TENM2, GSDME, CCDC47, ZNF510, CYBRD1, LPAR6, FXYD1, FUCA1, EIF1AX, TCEAL4, GIMAP7, POR, SYDE2, CLDN5, PARVB, PPP1R13L, CCDC66, ARG2, IDS, AVPI1, PCYT2, LRP1B, MCL1, UPF2, MYSM1, PURA, MICA, RDH14, NMRK1, USP7, PRDX6, ANPEP, NSRP1, LPIN3, DSC3, PRDX1, CLMB, SMAD9, HCAR2, CA4, C16orf89, TLE2, HSPA2, ZNF292, LONRF1, POGLUT3, RPL29, MED23, EIF3M, RPS7, SOCS2, C8orf88, GYPC, RPL8, MCFD2, FBXO27, OXR1, RFNG, MAP3K3, IMPDH2, RPS27, RNH1, GPAT3, HSP90AA1, GALNT1, DNAJA1, CCN1, PHLDA1, RRAS, ERRFI1, C12orf75, LARP7, DDR1, SVIL, LAYN, AKAP8L, ITGA10, ZNF34, PMM1, RABGGTA, EMP1, SRRM2, LMNA, DDX17, ACSM3, RNASE4, RPS16, CALD1, ZFTRAF1, SLU7, HSD17B11, RIC3, CCDC174, DMRTA1, BCAM, SMC3, TGFB1I1, UACA, KLF4, ZFAND1, DENND4C, RPL36, ZNF18, UNC50, NIPSNAP2, CD151, CLK1, ZMAT1, TRIM4, ABTB1, SMIM19, IER5, CCDC51, TPT1, MBTPS1, TGFBR3, HSPB1, RAB7B, PLEKHG2, CDC40, CEBPB, TMEM243, C1RL, MT-CO3, MET, PPP6R2, FOXN3, OSBPL1A, MT-ND1, PSAT1, ZFPM1, KMT2B, TAF15, SGCA, RPS6KA5, CCT4, CLIC1, SPAG9, MT-ND4, SLC41A3, RPP25L, H4C5, ATP5F1D, TBC1D2, RPS2, PEX1, LRPAP1, RHOD, ANP32B, CRYBG3, NRP1, ALDH3A2, RERGL, CDV3, REV3L, TDRD10, SAT2, TNS2, KRT7, NFKBIL1, ABLIM1, RPLP0, CD46, PRNP, HYAL1, DENND2C, ADM, RRAGA, MALT1, RASSF9, TLN1, LPCAT3, FOXG1, NDRG2, MT-ATP8, STOX1, CCND3, CALCOCO1, AFF1, AUH, MSANTD3, ARHGAP6, SDHD, SSR3, CCN2, ABCG1, RNPC3, CLTRN, FOCAD, SEMA3E, VPS51, SLC26A11, PAXIP1, STING1, DPYD, GATAD1, NT5C, NUCKS1, PMVK, CLTCL1, PSMC5, DAB1, GAS1, RPL28, GNAL, ALDH6A1, IFIT1, NNMT, OGFR, GCC2, NABP1, SOBP, IL1R1, GNAS, NR4A1, CFAP97, SPIDR, CATSPERG, RASSF8, LETMD1, KYAT3, WDR45, GCNT1, CBLL1, TMEM59, PCM1, RGS9, ARHGAP10, USP15, LCN6, NAALADL1, CRYAB, AFAP1L1, RBM22, ZNF708, TKTL1, TRNP1, MAP3K5, GIPC2, GALNT17, NPFFR2, SETD6, RPL11, HIPK3, LAMTOR4, KLF15, USP31, H2AC20, ZC3H6, SPATA6, KLHL13, OCIAD1, ADRA2C, MYADM, NR2F2, ADH5, TCP11L1, SP100, ARHGAP21, ZNF322, UPF1, EEF1A1, CRTAP, PIGV, TSLIG3C, KAT8, EGFL7, FARP1, FMO5, CIB1, TMEM100, MXRA7, EXOC3, CCDC28A, CENPP, NDUFAF2, CLIP4, GBP1, FOXO3, RPS3, SERPING1, H4C16, HPS1, TGOLN2, DCN, EMC2, TNFRSF10B, TNFSF14, ZNF641, TACR1, CPT1A, MYCBP2, KCNC1, AIP, SLC25A28, ARL4A, GNMT, PERP, CPAMD8, SERTM1, OSER1, PNISR, ZNF148, ARL14EP, PXK, PIGH, PPP1R12A, CYSTM1, ARHGAP20, UBXN1, HLA-E, EXOSC6, RPL9, PHKA1, MINDY3, KHDC1, ISM1, NTRK3, KIAA1586, RAPGEF5, IMMP2L, TIGD5, MT1X, PTEN, TACC1, RASL11A, EDA, IGFBP5, USP34, KRT19, RYR1, UQCRB, RPSA, GSTM3, MBIP, MORC3, ART5, NFIL3, URI1, HSD17B12, ACSL3, UBE2B, BLVRB, RGS14, ZNF706, TCEA1, HECTD2, CREG1, PDE4D, SIPA1, NUP98, DEF6, APPL1, TENT5C, THRB, BLTP1, CIRSR, SFN, PATJ, ECHDC3, GOLGA6L4, RPS5, PER3, DEPTOR, ITGA6, CEP112, ZBTB16, TMEM150A, BRI3, TAMALIN, LY6E, CBX7, CNN2, ZFC3H1, SON, ZNF493, GTF2B, STK38L, PYURF, RBBP8, CPSF4, JAG1, H4C15, CASP1, ZNF540, ACAT1, GPR108, DDB2, THAP6, FEM1B, BBOX1, COL4A6, TGFBI, ATF1, RSBN1, MAP2K4, SLC16A7, LPCAT2, FAM13C, THRA, MAP2K2, CHRDL1, NPM1, ZFP36L2, LMO3, RNPEPL1, QKI, CHCHD10, PALLD, TST, COPZ2, RYR3, HEBP1, GABARAP, RPS24, SHFL, FHL3, FBXO21, CAVIN2, MAP3K4, CFB, USP53, NPTN, CCL28, STON1, RGN, TMT1A, RNF135, GIMAP8, RPL12, ZNF394, GXYLT2, PMP22, ZNF638, CCBE1, PDCD7, KCNG1, GPNMB, EEF1D, IDNK, ACADL, CFAP36, TIMP3, SOD2, MZT2A, DPYS, ITGB5, PBX3, DHRS4, AKR1A1, SNCA, WDR74, PSMD9, NR2C2AP, NAGPA, EMC3, CERS2, SCARA3, MT-CO1, SIVA1, SYPL1, RNF39, FAM184B, ACACB, CPNE8, SHPRH, IGFBP7, CSNK2A2, SIX2, FLYWCH1, TXNIP, RPS14, B4GAT1, CDKN1B, AKAP7, EPDR1, LIN7C, CDK2AP1, SEC62, C12orf57, EID1, H2AX, WASF3, RPL32, NSUN6, PAX9, ITM2B, NMB, TEX264, BRD10, IFI6, RPL34, ADGRD2, MRPL40, YPEL3, SNTB2, KLF9, RPL39, SUGT1, PKN2, TCN2, TMEM91, RPL5, MT-ATP6, RPS18, RPS19, SLC45A4, ZNF280D, PPP1R35, FES, TP53INP1, CDKN2AIP, CCS, CPVL, XKR9, FBXW11, LAMB1, IER5L, RYK, HSPA1B, TMC4, ALKAL2, TKT, BTBD6, GALNT5, TMEM87A, GOLGA8B, KIAA1217, RNF215, FAM76B, RCBTB2, ATP6V0E1, RSBN1L, H2AJ, BOC, ANXA1, RGS2, JAM3, ENPP5, DNAJC4, SPOP, PLSCR4, IRS2, ZNF639, CPQ, VAMP8, MYL12B, CAMLG, ZNF141, NUMA1, ITPR3, SYNGR1, PCNP, CDC50B, DNAJC21, JADE2, BDH2, KRT15, PRRG4, GBP2, C1D, SLC35D2, STAG2, ITGB1, AQP1, KRIT1, ANKRD18A, USP25, CTBP2, COX7A2L, OAS1, RPS6KA1, STX11, YTHDC1, SESN1, CCNL1, RPS10, SPRYD7, HDDC2, LIPT1, HTRA1, RAB38, ACTR6, TUSC1, N4BP2L2, MYLIP, OVOL2, AGPAT2, ARFRP1, RNASET2, SORBS1, FRA10AC1, MZT2B, RIF1, SORBS3, SCARB1, JMJD1C, RPS3A, GSTM5, CTSL, DEK, RPL6, SERPINB1, TRAF3IP2, ANXA13, UBA52, ANXA8, TMEM54, OGFRL1, FBXO32, RAB13, WDR11, LAMB3, CAV2, ZNF853, COL7A1, CCL23, RPS28, RBPMS, CEP44, SPSB3, SCNN1B, MYOF, ZC3HAV1, LRRC2, ST3GAL1, RTN4, FBXO2, RPL30, GSTO2, ACOT9, EBPL, KCNJ2, AOPEP, MBNL1, SLC38A2, SLC2A4RG, SYF2, NCOR2, TSPAN4, AIG1, ZNF655, SRSF5, DIRAS3, PARP10, ZNF334, NOA1, TPR, STAG1, ITGB4, ITGB3BP, SETMAR, XPC, ENPP1, DIS3, KRT17, GMPS, MUC12, HIVEP1, ZNF429, JUNB, NR3C1, TBC1D15, ARID4A, ETV3, CACYBP, CAPN12, VEZF1, TGM1, RNF13, PTPRG, TTC32, DDX54, AASDHPPT, PXDC1, RPS11, PNRC2, SULF2, INTS11, SYNPO2, GNL1, ERP29, PDE1A, DENND6A, FBL, DDX3X, CHD3, C8orf82, GPATCH11, FAM107A, AR, KRT14, MYL9, ZFHX3, HADHB, GINM1, PPP1R10, KRT32, TMEM43, HELQ, MT-ND3, PSME1, DKK3, CFL2, EIF3K, SNX16, LYRM1, PPFIBP1, SLC25A3, ROM1, ARHGEF35, DALRD3, CYYR1, FLRT3, GABARAPL1, GALNT15, EXOSC8, ABRAXAS1, CAPN7, SNX7, EVA1C, KRTCAP3, MSH3, TMEM14C, NBL1, MATCAP2, TMEM115, PTPN13, SLC66A3, RAPH1, EIF4B, KLHDC1, PTPN1, BEND5, GOPC, SLC25A29, TNS4, KITLG, CALHM2, KDELR1, TCEAL3, ANO4, IRF9, ACP5, ANKRD36B, ZNF395, RESF1, CD14, ANKS1B, RPL13, HACD2, MACROD1, PTPRA, ARHGAP5, PDCD4, CTH, KCNAB1, STEAP1, ABHD17A, LIMA1, RAB34, DMTN, PTGDR, HPN, RPL18A, DNAJB4, ZFP36, CHPT1, ALKBH7, CSRP1, C1orf21, MEIS2, TGM2, PCDH9, CREBRF, BCAR3, DSG2, RPL35, PLRG1, GABRE, ANOS1, GPN3, AKR1C3, ANKRD18B, FRMD4B, NUPR2, ALDH1L1, DDX59, BORCS7, ARHGAP29, ADIRF, EIF2AK2, NSA2, EMP3, PRP4K, TNFAIP8, FOXC1, TMEM74, PLEKHH1, B4GALT1, ZNF600, DGKH, EPB41L2, ZNF524, IFIT3, RNF169, SLC16A12, SLC8B1, TMEM101, SGCE, AATF, THUMPD1, BTG2, TXLNG, IER3, BCL7C, TSC22D1, IKBIP, KIF2A, ADCY2, FHL2, SEPTIN1, RBBP7, PTCH2, CAPN2, VSNL1, IGF2R, ISG15, TATDN1, TRMT9B, BTF3, AK5, ANKRD9, SAV1, IL6ST, MTCH1, UXT, FGGY, RINL, ZNF658, KRR1, HAP1, MACF1, ATP6AP2, CNBP, TIPARP, ATF4, RFC1, DUSP1, CILK1, ENTR1, RPS6, TMTC1, CYP2U1, IFITM1, ZMYM5, MROH1, INTS6, MT-CYB, TMEM64, BCL2L10, GALNT18, RPLP2, RPL7, NUPR1, RNF8, RPL36AL, CNOT12, MYC, CACHD1, CEBPD, SNAPC1, ZBTB44, PDGFC, ABHD5, MTSS1, FXR1, MIER1, ISCU, RNF212, IGFBP6, POLR1D, NEDD9, ATP8B4, DNTTIP2, TAF1B, AHCYL2, SLC2A9, CASTOR2, GNG7, EEF1B2, SH2D3A, RASSF6, EGR1, EIF3H, RSRP1, C1R, TIMP4, KCNQ5, GSTO1, COBLL1, ADGRA3, MT-ND2, NKTR, ADORA2B, SHE, RASA3, CCNB1IP1, GRAMD2B, RILPL1, CALN1, DST, SFXN4, CCDC3, PINK1, PLXNB1, PLXNA2, CSTA, SPRY1, CCDC91, SELENOM, DNAJB1, PYGL, RBIS, APLP2, LRRK2, DIPK2A, C11orf96, CDK13, MIPOL1, MAFB, SH3BP5, PGAP4, NXPH3, SERINC3, ECH1, KLF2, FAXDC2, FERMT1, TLE4, REEP5, PDCD10, HRH1, ARRDC2, PLCB1, HSD17B2, TMEM204, XAF1, SETD7, RB1CC1, TP63, ZNF396, FOXP1, SDCBP, NDUFC1, PHB2, MYO1D, FBXO44, EFEMP1, HAUS4, SMDT1, TMED5, SH3GLB2, PCF11, PEBP4, DDRGK1, MED13L, ANG, CTDSP1, FRAT2, INTU, SLC1A5, FBXL3, CLK4, H2AC11, TMEM259, PLP2, KRT222, EIF5, THNSL2, CASD1, SERPINF1, OLAH, SUN2, ZFX, NUDT3, APOH, SAP30L, TRMT11, PTGR2, EIF2A, PLEKHF2, LTN1, L3MBTL1, ECSIT, METTL23, CFH, CIBAR1, EEA1, CALM1, CERT1, MT-ND5, MAFF, NACA, ZNF195, EYA1, ANKRD12, STX17, AHCY, RPS21, UTP23, PHF3, AZI2, ZNF219, NDE1, NOSTRIN, SERGEF, AKAP9, LPAR3, FHOD3, APH1A, AXL, H4C8, ARHGEF28, COMTD1, GLRB, H4C2, UMAD1, CFAP68, IFI44L, LMNTD2, MPHOSPH8, PDLIM1, ZBED6, PELI3, FAT3, DPH6, ISL1, PIK3CA, MVB12A, KIN, SFRP1, CHMP2B, SRFBP1, CMYA5, RPL37A, HSPA6, PDE4A, H1-0, IFRD1, H2BC18, SNX2, BEX2, FGFR2, ERLIN2, RWDD4, MT2A, ZNF181, STXBP3, RPS23, TCEAL2, TNFSF10, OPLAH, UBAC1, AMD1, LOXL4, FN3KRP, OSMR, STX10, LMO2, NFX1, XPR1, PHF1, UBE2V1, C1S, SLC66A2, GDNF, LMO4, THEM4, IGFBP4, UFD1, FAM234B, EBAG9, RPL10A, KCTD6, UQCC5, HYI, TLK2, CAV1, WLS, NOP53, TGFBR2, DVL1, FOXJ3, TIMP1, MAP3K6, H2AC21, BTBD2, NFIC, FAM50B, LIFR, GDF7, AHNAK, EAPP, SLC3A2, FTL, FAM110D, PDE4C, LTB4R, ZHX3, SWAP70, EIF3D, CSNK1G1, EXOSC9, CARD16, FAU, CEBPZOS, MAN1C1, CDH13, PRRG2, PCYOX1, CCDC71L, ECI2, GOLGA8A, RABGAP1, PHYHD1, SUPT3H, ACOX2, CALCOCO2, SGCZ, TRIM73, WIF1, RPL14, RPL7A, KATNA1, ARHGEF5, SLC38A1, ALDH1A1, TSPYL2, LRG1, BTG1, HLF, ETS1, PAWR, FGF22, GLS2, MAOA, EIF4A2, SPEF2, ARHGAP26, PACSIN3, ANKRD6, SPARCL1, CCDC122, ANKRD55, FAM185A, FOSB, CRIP1, TRIM28, RPL23A, LDLRAP1, ASH1L, PIR, FAM3A, LRIG3, S100A2, SURF1, FAM120AOS, DEMA1, PFDN5, SAP18, ZNF786, MT-CO2, UFSP2, LY6K, FOXO1, TCP11L2, DUSP6, PIK3C2A, RMDN2, RPS12, PUM3, JDP2, RPUSD4, EGR2, PLCB4, BEX4, LYSMD2, COX11, MRE11, CDC5L, NADK, FGFR1OP2, COX6B2, LNX1, ANXA4, HDLBP, TRPM7, WDR13, PLPP3, ACADVL, IER2, ACTA2, SLC9A9, HCFC1R1, IL6R, KDSR, JAGN1, RPS13, SETBP1, ETFDH, PDE1C, NFAT5, CCDC68, ATAD3C, DDX42, CMBL, PAXBP1, IFITM3, PHOSPHO2, EZH1, KAT2B, LDHD, RND3, PPARGC1A, ADGRL4, HBEGF, SPHK1, UPK1B, LZTS2, FBXO4, ZNF358, F3, BEND7, ZNF775, RPLP1, MIMS2, ING5, RBM43, PHGDH, KLHDC8B, FSIP2, CEP70, DZIP1L, GNPDA1, RPS27A, SLC16A11, PANX2, MLXIPL, RPL17, TAGLN, GAL, HBP1, COL17A1, RACK1, C15orf61, TOMM20, SUCLG2, EIF1B, SBDS, MAOB, SLC25A36, RPS9, CDC14A, SYS1, MBD6, KRT6A, TNFSF4, TRIM61, CTF1, DCXR, IGBP1, MBD4, USE1, GHR, THAP12, EIF3B, GPRASP1, KLHL24, PTPN14, NOC3L, CMTM8, FKBP5, NAA16, IFT140, TRIP10, ZNF622, PAPPA, DHRS3, AMOT, MCCC1, ANKMY2, ACSS3, ZMYND11, RPS8, HEXB, POLI, IFI16, ZNF595, SLC7A3, CTNNAL1, SRGAP3, H4C3, CGNL1, HACD4, HEXD, RPL24, H3-3B, RPS25, TDRD3, ADI1, WNT5B, COPS2, S100A6, POU3F1, EPHX2, CCNG1, AQP3, B3GNT5, SSPN, RBM33, PPP4R3B, TESK2, YAE1, SLC27A6, BST2, ANKAR, NME3, PEX16, SIN3B, ING2, SELENOP, SULT1A1, FBXO17, NRG1, NPEPL1, DLK2, RPL38, BHLHE41, DDX50, HOMER3, NOB1, ZRANB2, PRKCA, RAB14, PHF20, PTMS, WBP1L, KANK1, PLEKHA5, PROSER2, BZW1, CLU, LGALS3, EIF3L, SLC38A4, ZBTB38, ZNF256, TMEM220, GRTP1, ADARB1, GADD45B, DOP1A, PSMG4, GOLGB1, ATP8A2, UBE2M, NUP54, GOSR1, PARD3, KIAA1755, PCMTD1, FIBIN, TET2, EXPH5, SOX15, ATP1A1, TNC, GJA1
